Gene lists read by software from the paper's tables and supplementary files (Rummagene). Names were converted to human gene symbols, whatever the organism studied; row order is not kept.

Genes (14): ARCN1 EVC EVC2 FBN1 FGFR2 FGFR3 FLNB MSX2 NIPBL RAF1 RYR1 SMN1 TSC1 WNT1
Column: fmed-12-1529894.nxml-Table_2-Ultrasound_phenotype

Paper: PMC12360300
